Paper: PMC7909653
Source: Rummagene, which extracts columns of genes from supplementary tables. Genes are given as human symbols even where the study used another organism, and not in the table's order.

Column: pone.0247377.s003.xlsx-Figure_1D_MYH-Well_2
Caption: Supporting dataset for Figs 1–8.(XLSX)  Click here for additional data file
Genes (13): ACKR2, ARHGEF15, ATP5PF, C4A, C5, C6, C6orf47, CLIC1, F5, GPANK1, HMX1, MAB21L3, TWF1

Column: pone.0247377.s003.xlsx-Figure_1F_ATP2A-Well_2; pone.0247377.s003.xlsx-Figure_6B_ATP1B_1ugml_BTX-Well_1; pone.0247377.s003.xlsx-Figure_6B_ATP1B_1ugml_BTX-Well_2
Caption: Supporting dataset for Figs 1–8.(XLSX)  Click here for additional data file
Genes (19): ACKR2, ARHGEF15, ATP5PF, C5, C6, C7, CD80, CLIC1, F5, F7, F8, GPANK1, HMX1, MAB21L3, MSH5, NDUFA2, SEMA4D, TWF1, UBA7

Column: pone.0247377.s003.xlsx-Figure_3B_ATP1A_2-weeks-Well_1; pone.0247377.s003.xlsx-Figure_3B_ATP1A_2-weeks-Well_2; pone.0247377.s003.xlsx-Figure_3B_ATP1A_2-weeks-Well_3; pone.0247377.s003.xlsx-Figure_3C_ATP1B_2-weeks-Well_1; pone.0247377.s003.xlsx-Figure_3C_ATP1B_2-weeks-Well_2; and 3 more
Caption: Supporting dataset for Figs 1–8.(XLSX)  Click here for additional data file
Genes (11): BAG6, C12orf57, C2, C3, C4A, C5, C6, C6orf47, C7, C9, PRB3

Column: pone.0247377.s003.xlsx-Figure_3F_CACNA1S_2-week-Well_1; pone.0247377.s003.xlsx-Figure_7H_CACNA1S-Well_1
Caption: Supporting dataset for Figs 1–8.(XLSX)  Click here for additional data file
Genes (9): C12orf57, C2, C3, C4A, C5, C6, C7, C9, HSPB8

Column: pone.0247377.s003.xlsx-Figure_3H_ATP1B_3-weeks-Well_4; pone.0247377.s003.xlsx-Figure_3I_FXYD_3-weeks-Well_2; pone.0247377.s003.xlsx-Figure_6G_ATP1A_1mM_DTC-Well_4; pone.0247377.s003.xlsx-Figure_6I_FXYD_1mM_DTC-Well_2
Caption: Supporting dataset for Figs 1–8.(XLSX)  Click here for additional data file
Genes (15): ACKR2, C12orf57, C2, C3, C4A, C5, C6, C7, C9, CENPX, DIO2, DIO3, MAB21L3, UBA7, USE1

Column: pone.0247377.s003.xlsx-Figure_5G_METRNL-Well_1
Caption: Supporting dataset for Figs 1–8.(XLSX)  Click here for additional data file
Genes (9): BAG6, C12orf57, C2, C3, C4A, C5, C6, C7, C9

Column: pone.0247377.s003.xlsx-Figure_5L_IL15_3-weeks-Well_1
Caption: Supporting dataset for Figs 1–8.(XLSX)  Click here for additional data file
Genes (11): ACKR2, ATP5PF, C6, C7, CD80, F7, MSH5, NDUFA2, SEMA4D, TWF1, UBA7

Column: pone.0247377.s003.xlsx-Figure_6D_ATP1A_10_ugml_BTX-Well_3; pone.0247377.s003.xlsx-Figure_6E_ATP1B_10_ugml_BTX-Well_3; pone.0247377.s003.xlsx-Figure_6F_FXYD_10ugml_BTX-Well_1; pone.0247377.s003.xlsx-Figure_6F_FXYD_10ugml_BTX-Well_2
Caption: Supporting dataset for Figs 1–8.(XLSX)  Click here for additional data file
Genes (15): ACKR2, ARHGEF15, ATP5PF, C5, C6, C7, CD80, CLIC1, F5, F7, GPANK1, HMX1, MAB21L3, MSH5, TWF1
